Paper: PMC3000806 (part 2 of 4)
Source: Rummagene, which extracts columns of genes from supplementary tables. Genes are given as human symbols even where the study used another organism, and not in the table's order.

Column: pone.0014272.s008.xls-12h_siRNA-HGNC_gene_symbol
Genes (943): ME3, KLF10, AMY2A, KIF21A, PRSS3, DKK3, CITED4, BCAT2, CD24, NR2F1, LGMN, MPZL2, HPS4, CALD1, AKR1B10, FNBP1, CD151, MICALL1, SERINC2, DCUN1D5, ELOVL6, KDM1A, PSG9, WNT3, NTF4, TXNIP, VIPR1, NBEAL2, RDH16, RRP12, FERMT1, TRIO, PTHLH, PEX1, TNFRSF21, PLCXD3, SERPINE1, MYH9, RAB11FIP1, PMEPA1, PTPRK, TJP2, RBMS1, PANK1, DEF8, TRIM31, COL18A1, IFT25, LARP6, SPTBN1, NAB1, CITED2, VWF, COL27A1, RAVER2, VANGL2, TCEAL3, PIK3C2B, HOMER2, ARID3A, MKNK2, MICALL2, ACER2, ATRN, MCEE, OSBPL2, BTBD16, C14orf132, CPEB3, NOCT, KRT7, PODXL, E2F8, MSN, ERP27, CTH, MAF, TRIM22, MRRF, RAB26, SRGAP3, DOCK8, PPP2R2B, HSF2BP, KRT33A, LPCAT2, TMEM106C, ASIC2, DAPL1, PTAFR, KLHL5, SEMA3A, MYADM, WFDC2, NOAZFP, RGS12, SLC39A3, TMC6, NRG2, MYLIP, PKP1, ARHGEF3, FOXH1, PEDS1, CYP26A1, CREG2, GLS2, TLNRD1, PHLDB1, AFAP1L1, EPHX2, BCO1, TSPAN1, SOWAHC, BTBD3, HAND1, ABCC5, ATP9A, NMRK1, CYP3A7, MAP4K4, PTPRB, PDE5A, NFKBIA, TMEM165, CRYZ, ALOX5AP, ELL3, GADD45B, ABHD4, LIMA1, ITGA5, TGM1, CDKN2B, GADD45G, KRT17, ARHGAP21, TSC22D2, BAMBI, SLC39A14, WNT10A, MAP3K20, HOXD11, LGALSL, H2AJ, WDR1, EVI5L, CSRNP1, PPP2R2D, IL11, NANOS3, ABTB2, PFKM, LRRC8A, BDKRB2, ZNF395, FLOT2, CD59, LARGE1, HPGD, KCNN3, FTH1, SLCO4A1, CD14, ANK1, UBTD1, ZNF319, CLDN8, CAV2, BNC1, CCN2, MSH6, SLC39A11, CYP3A5, DRAP1, KLHL3, TJP3, CAMSAP2, SAMD9L, COQ5, CYP39A1, TRIT1, TCAIM, OCIAD2, CROT, GJB6, PLXNA1, CFD, PEX5, E2F2, MMP2, RYR3, PPM1H, MAL, SMARCA1, LRIG3, TIGAR, LNX2, DSE, CDC42EP1, LFNG, ADGRF4, LARGE2, LUZP1, HPSE, CXADR, PAK6, NAV2, RPL37, CYP4F12, SCARB1, KITLG, AEN, STX19, SLC1A3, GRTP1, TGM2, SEMA6D, PIEZO1, PARD6A, TSPAN6, SPRYD3, NGF, EAF2, NOTCH1, CCDC32, OAS1, TRIOBP, CLEC16A, TMEM138, RAP1GAP2, COL4A2, TGFB2, KDM6B, GTPBP8, GJB2, ARHGEF19, ACSS1, PARP9, NACC2, FTSJ1, ZHX1, ACSL4, FHOD1, PAWR, TRIM2, TPM1, RABGGTA, PLEKHG1, GNE, FOXQ1, FOXD1, BRD8, NMNAT2, MRPS6, ARID3B, PLEKHF2, SESTD1, ARID5B, ELF4, RAI14, KLHDC9, COL4A6, LMTK3, MSC, WDR4, CPT1C, FSTL3, CRYZL1, AMTN, FZD1, SERPINE2, CASP1, MAP2, KLK13, GRAMD4, PXYLP1, PPT2, SDCCAG8, SSPN, IDH1, CASP4, NGB, PAPSS2, C1RL, TUBA4A, THEM6, MBOAT1, PNPLA7, PTGFRN, TPRN, BASP1, NFASC, IRS1, ANXA9, SLC7A8, P4HA2, SFRP1, DEGS1, KANK4, PTGS2, HEG1, CNN3, AIG1, MXI1, ITGB4, BTN3A2, GRAMD1C, TRAF5, SMTN, BLOC1S2, EIF4A2, FGFR3, TAGLN, CNKSR3, PEA15, NEDD9, PACS1, CAPZA2, TSPAN4, RCE1, RAD51AP2, DNAJB6, KCTD12, VAV3, C9orf152, PNMA1, TLR5, PPARG, DMRT2, DDX31, PRPS1, DAZAP1, ADAM19, VOPP1, SERTAD4, ZDHHC1, COL4A1, NMU, CYTH3, CMTM4, EFNB3, RAB30, GFOD1, TAF6, DAGLA, SLC38A5, TMEM88, LAT, SOSTDC1, LRRC75B, CARD10, CCDC80, RAD17, RHBDF2, ATOSB, KRT15, NECTIN4, BMAL1, MMP10, INO80C, USP39, TRAM1, ADRB2, ETV5, AOPEP, RTCB, COMT, SERPINB2, TNFRSF1A, GALNT1, ARHGEF18, OLFM4, FHL2, KLC1, LYPD1, FANCL, MEGF9, IGFBP3, RTTN, ARL15, RNF135, KRT13, GLS, CFB, COL16A1, TMEM45B, TMEM190, RARA, CYB5A, PNKD, CNTNAP2, BCAS4, GDPD5, RUNX1, ALAD, KCNB2, NOTCH3, PDLIM7, MAOA, GALC, SAXO2, UGCG, TCEA3, RHOD, CLCA4, RNASE4, RNF126, CLSTN1, SCNN1G, RNF20, TCEAL1, ABHD10, EXOC3L4, FIBCD1, PPFIBP2, IGF1R, PLAC8, ELMOD1, VGLL1, GATAD2A, ZNF746, IFI16, GLTP, MAPKAP1, ITGAV, SUSD1, ZDHHC13, GALNT18, MMP9, SH3BP4, ACOX3, ANKRD22, PRSS23, CLDN23, E2F7, FBXO15, MYB, SPTLC3, CEBPD, SHROOM3, GRHL3, ZNF467, GMPPB, MRPL45, GGT6, AFAP1L2, TNFRSF11B, CTNNB1, TNFRSF12A, INAVA, PITHD1, ZFYVE19, SYTL4, LIN7B, ZNF653, TGFBI, MARCKSL1, DSC2, ACAA2, IRX5, MANF, RNF24, BCKDHB, SASH1, HOXA10, ZDHHC11, BAIAP2L1, CTIF, SNAI2, GCHFR, CYP27B1, WNT7A, TMEM237, GMFB, HMGB3, ODC1, DEFB1, DEPDC7, ZNF207, ZYX, KLK3, ADGRE2, ITGB5, VASN, GSE1, POMGNT1, CLINT1, DPYSL3, PFKFB4, PIM1, DUSP10, NCS1, EXT2, PBX1, CASZ1, MPPED1, VSNL1, OSBPL10, MAP3K8, TMEM268, HIBCH, VCP, PTGES, P3H2, GAD1, ICAM2, WFDC11, CAVIN3, CSDC2, CORO6, RMI1, RHOV, MTMR11, CLEC2D, ARPC1B, CCDC167, PPP1CA, ID2, MICAL2, IRF6, YWHAH, FABP5, ALDH1A1, TMEM144, DENND2D, CREG1, SIAH1, ISG20, MLKL, SCHIP1, ETNK1, AKTIP, POMT2, EPN3, CAMK1D, KCTD11, SULF2, SERINC3, DYNLT3, GBP2, SPHK1, PROCR, KLK4, XBP1, CXCL8, MAP3K5, BAG5, PTPRZ1, MATN2, DBP, BZW2, RALGPS1, PLSCR1, TMC7, SREBF1, UPF2, RBM12, PEDS1-UBE2V1, SOX13, LAMA3, WNT4, FXYD3, ACTN1, PGBD5, TLN2, CDC25A, H2BC5, ANOS1, DAPK1, CGGBP1, CEL, CYP26B1, SMPDL3A, KIF3C, ATP13A2, SSBP2, MAP2K6, GAL3ST4, PCCA, ASS1, SLC29A1, MYOF, CCDC28A, KRT6B, DACT1, HS3ST2, HIBADH, SLC25A46, GNA12, NIBAN1, IER3, UCHL3, SCEL, GNA15, CIDEB, PROC, LEMD3, ZNF296, COL1A1, ZC3H12A, NOA1, LIPA, ZCCHC7, LAMB3, STAMBPL1, RAB9A, MOB3B, DNLZ, MAMDC2, FAM3C, SPRED1, LPIN2, CYP4X1, VMA22, HCAR2, BMP7, CYP2E1, TGFBR3, DDB1, LAMC2, ITPRIP, EIF5A2, PELI2, CTPS1, RPA2, CYTH1, HABP4, ALDH3B2, DOCK9, DCBLD1, NDST1, FBP1, FRMD5, AQP11, RASSF5, DENND1A, TMEM18, TRIM47, NFKBIZ, C8orf34, SPRR1A, DNTTIP1, TNC, CERS6, PIR, MPP2, GPER1, UBASH3B, IFIT2, SDF2L1, POLD4, NGEF, ST7, ACKR3, ACP4, FAM20C, CLEC2B, TMEM51, ID1, BCCIP, TNFSF10, TMEM37, CD70, NMI, ERBB3, TMEM116, HOMER3, CDKN2A, PLPP3, USP37, TAGLN2, VMP1, SLC7A7, CYP4B1, PRR15L, AQP10, CST6, ATP1A1, TMEM208, PPT1, LARP1B, SCYL3, JUN, SH3GL3, PARP10, HSPB1, KLF4, PPFIA4, TPST1, PLEKHA7, APCDD1L, TLCD3A, IVNS1ABP, NFRKB, IRX3, RNF152, ZMYND8, KRT19, SRC, SMAD7, BRD7, PLEK2, SLC27A3, BTG1, SGK1, HIC2, TSHZ3, F3, CLCF1, ADGRF1, SGPL1, ACOT9, SIRPA, SGCE, TMEM125, CGB1, SERTAD1, GSDME, LPAR5, LHB, CTDSPL, TMEM63A, BTN3A1, PARP8, VSIR, ASAP3, NUAK1, PTPN13, ADGRG6, BHLHE40, PAPPA, LIPG, ALDH3B1, MUTYH, HES6, BTN3A3, REEP1, AMD1, TBC1D16, EDN1, VAV2, CGB5, DLX1, PHLDA2, CDYL, LBH, SLC29A3, FCMR, TIMP2, SYNGR1, DLK2, INKA1, AOAH, SFN, VTCN1, KIAA0319, BNIPL, PDXK, ACTG1, ACSL3, DHRS9, PDE7A, BBS2, TERF2, SH2D5, ILDR1, CMTM3, PDP1, INPP5A, HEXIM2, PGM1, OAF, SLC13A5, MDGA1, CHST15, TYRO3, MSL3, TCF4, CLIP3, PNLIPRP3, SOX7, TMEM234, ULK1, MYO9B, NCEH1, APOL3, PRELID3A, MAP3K4, PKD1L2, LGALS7, ELF3, PPP1R14B, MAPRE2, CEMIP2, AP4E1, STK39, PLCE1, NPL, ARL14EP, ADGRG1, ENDOD1, SNX29, ATP2C1, CAMK2A, HSPD1, CDH2, UBXN8, JUNB, FOXO4, CCBE1, GCLM, FBN2, PI4KA, HYOU1, FRYL, DPY19L1, RTL4, MTHFD1L, RPS6KA2, SLC35F2, ARHGEF5, GADD45A, FANCE, IER5, EFHC1, CLCN6, WNT5B, PRKCA, RIPK4, INPP1, ATP2A2, PORCN, CGN, PLLP, TTPAL, MFSD12, SPIN4, S100A3, RPTN, RAB3IP, GNG5, S100A2, RGCC, COL5A1, MT1E, SLFN11, IFIT1, SLC30A1, ZBTB25, DNAJB11, H4C14, RASD2, RAB24, REPIN1, CCM2, SPRR1B, SMG9, ARHGEF10, RGS2, HAS2, COMP, PLPP1, BMPR2, DNAJC5, BIRC3, KLF2, SRSF8, FST, TRPV6, FAM111A, PRSS22, IP6K1, ARHGEF16, PLPP2, EGFL6, MAT2B, MBP, ADAM8, CHIC2, ID3, MAFG, HPDL, NT5DC3, KCTD3, RFLNB, MID1, MIA2, ADORA2B, TPPP3, RNASEL, ACTB, FLRT3, MTMR9, HERPUD1, AUH, PID1, ASCC2, AHNAK2, CHMP1B, FNTA, ETS2, SNX33, JUP, SOCS2, MN1, ATR, LYLDT1, BPGM, FURIN, SCNN1A, IER5L, CYP4F3, ZBED4, NT5DC2, MITF, JADE2, PALLD, EXTL2, C2CD5, SLC1A4, MAPK10, MTMR3, AGR2, PSG5, ASAP2, BMF, COL12A1, MYO1E, ADD3, ARHGEF2, DBNDD1, GPN2, SPAG9, FLG, MAP7D1, SMOX, NIPSNAP1, IL1RN, CDIN1, IL20RB, ITGB7, CDK5R1

Column: pone.0014272.s009.xls-BI1_2h-HGNC_gene_symbol
Caption: detailed explanation, see Methods S1. All off-target genes are listed as supplemental data in **Table S2**  Off-target Signatures. NCE dependent Off-target Signatures identified upon 2h, 4h and 12h stimulation(2.33 MB XLS)  Click here for additional data file
Genes (639): S100A4, GRAMD4, THBS3, SIX4, DORIP1, MST1, HPGD, TARDBP, C1RL, PKHD1, GPER1, PLEKHH3, CHAC1, MIB1, NEURL3, NMU, ZNF124, KIFBP, OLFM4, MVP, MT1H, CITED2, TOM1, GATA2, LRP8, LGALS7, HLA-F, PIR, SHLD2, PIGA, NT5E, GRB7, FZD7, CYTH2, YPEL3, SCGB1A1, NOXA1, FAM107B, PLEKHF1, SLC22A15, IVNS1ABP, CTTN, S100A8, FEM1C, SP4, ALDH1A1, ROCK1, ZNF217, PLA2G10, ZNF581, AEN, DUOXA1, SBK1, E2F7, MAGEF1, TP53AIP1, FBXL3, PPP1R13B, GPAM, UGT2B7, KLK10, NRP1, SSH3, FRAT2, RPP25L, ZNF362, PUS7L, SLC16A9, RAET1G, MORC3, SERPINE2, IP6K2, PLS3, TCN1, SPON2, CLIC3, RAB40B, ARRDC4, CYP2E1, RGS2, HIGD1A, DOCK5, PPP4R3A, SELENBP1, NUPR1, NFKBIA, ZNF518A, TENT5B, CYP4X1, DLGAP5, DHRS3, SPRR1A, PROM2, FIGNL1, FZD9, LAMB2, SF1, USP33, CD44, PGM3, TTK, ADH7, CNFN, ENC1, ING4, APOBEC3B, SLC38A2, SYTL1, NUDT18, SMARCA5, TTYH2, TIPIN, HSPH1, EXTL2, AMMECR1, KRT13, BTF3L4, PAPLN, PINK1, HES5, WFDC2, TDG, ZNF559, GPNMB, LRCH4, RBM33, ZNF654, BCLAF1, CRACR2B, STAR, FXYD3, H2AC8, RADX, MIX23, H3C10, SHPK, BGN, DAAM1, ZNF365, XPO1, ADAMTSL4, DDX3X, STON1, PKP1, JMJD1C, TMEM45A, ATF3, ISYNA1, RAD54B, HCFC1R1, RIOK2, CLK1, KLK11, TJP3, HMGB3, ATP5MK, ID3, ARHGAP30, SCNN1A, C9orf152, PLAC8, TXNRD1, BUB1, KLHL9, SPACA9, TNFRSF14, OBI1, AUH, DEPDC1, NMRK1, USP1, SASS6, PGAM4, STC2, TRAM2, ACADM, MMP13, CASZ1, GOLT1B, WNT4, SDCBP2, TMSB4X, TRAF6, EXOSC8, RNF213, ATP11C, SSBP1, ADHFE1, NEDD9, FANCB, SLCO3A1, ZNF22, CCDC14, FOXD4L1, RB1, PYCARD, CALML5, MMP12, DIAPH3, PPRC1, CDK5, TIMP3, KRT15, KLK8, NAP1L1, SLC25A23, ALDH3B2, DDIAS, TMEM70, SP3, SENP6, NFIL3, FOXO4, ARHGAP11B, VANGL2, SERTAD4, CYP3A5, MTERF1, GLRX, ASXL1, FGD2, RIF1, LYPD3, CDC42SE1, ZNF800, ANKRD49, PRRG2, B3GALT4, FBXO30, FOS, BTG1, C3orf52, OSBPL8, CEP55, TNPO1, AURKA, CHST15, NOTCH1, ZWILCH, MMP28, OTUD1, CETN3, SHOC2, STT3B, ZNF805, ZNF782, MATR3, CDKN2A, SLC25A34, SMC4, UTP15, CYP4F12, C14orf132, BMP2, TATDN1, GSKIP, RPF2, PRKCD, ARL5B, GALNT1, HES1, FYB1, KIF15, CEP120, FOXD4, ASAP3, AKR1C2, TMEM134, C1orf74, SLC39A2, ALPG, HAT1, CD9, GPR37L1, DAPL1, FAM53B, NOTCH3, CKAP2, CAMK2G, ATP6V1B1, CDC25A, KLF2, TCEA3, DMTF1, H2AC18, P4HTM, MCFD2, F3, DUOX1, DEFB1, SOWAHC, HCAR2, PDCD10, BCL6, ID2, PLA2G7, TROAP, WEE1, FAM209A, RECQL, SCPEP1, RABGGTB, ANLN, CCDC25, CD55, KRT3, KLF6, BARD1, ACTR6, ADRB2, MUC1, USP53, KPNA3, MAOA, LMO1, EGR1, YWHAG, CCDC117, CREBRF, C5orf34, TSC22D1, MEX3B, SPSB1, MMP9, ITGB1, CHKB, FCGRT, TINF2, APCDD1, RO60, TMTC3, NLN, PLK4, VPS9D1, POGLUT2, CBX7, OR7D2, DGKA, PTPN12, IMPA1, THAP12, GSN, CKAP2L, SCOC, KBTBD8, CSNK1G3, WDR75, IFI35, PALM, PMEPA1, AMD1, FOXN2, GTF2H5, KLF4, AASDHPPT, SLC16A5, TICAM1, ANXA9, LAMC2, RAB15, EXO1, MUC16, PNPLA7, ETV5, DNAJB9, SCYL3, LEMD1, ARHGAP12, ASCL2, FLRT3, ADD3, ZBED5, BAMBI, HIF1A, SIDT2, LMTK3, PPP1R8, PRP4K, CBFB, TCF12, RHOV, PTP4A1, XPOT, ITGAV, DDAH1, MAL, HSP90AA1, B4GALT4, KLHDC9, PRRC2C, RAPGEFL1, MINDY1, GRPEL2, GUCA1B, ANKRD37, PHLDA1, PDIK1L, GABRE, CENPQ, FBXO5, MTHFD2, MBNL3, RAB26, XBP1, BAZ2B, ANKRD13C, CTDSPL2, MAP4K5, ERBB3, HIC2, KRT10, CPEB2, ARID4A, ACKR3, SLC25A36, CBX1, NCAPG, TMEM79, EMC6, RGMA, LCMT2, DIDO1, PRODH, CXXC5, NRIP1, WBP4, ANKRD33, CERT1, EPHA4, ABCD3, LEFTY1, CLCA4, ELAVL1, SNX13, TPPP3, IGFBP2, H4C5, CYP4B1, G3BP2, TNFAIP2, INKA1, VWF, TNFSF10, RGS7, CDA, CDH2, ATR, HMMR, ATAD2, RSRP1, PAK2, ZSWIM6, FOXA1, TRAPPC6A, CLDN8, C1orf21, MTUS2, C1orf162, C1orf116, TGM1, HRK, NABP1, RFX7, DPYD, ZNF35, SGK1, SLC30A1, ANAPC10, CPEB4, NICN1, TOP2A, TRIM31, NME2, RAPH1, UCP2, FUT4, HES2, PLXNB1, NGEF, RARS1, AOPEP, CEP83, RPS29, ID1, TMPRSS4, SCNN1G, WFDC3, ST6GALNAC2, USP12, CDCA2, UBA7, SSPN, RPTN, HMGB2, MAPK6, IFIT2, CTPS1, PFKFB2, SRXN1, SERPINB3, TBC1D4, PLEKHA7, KRT6B, MAF, MIA2, H1-1, NEDD1, CRABP2, SLPI, SREBF1, E2F3, VIPR1, UBASH3B, SLIT2, OAS1, RRM2B, MYADM, EXPH5, MPZL2, WDR44, EPHX2, CLEC4A, MTPN, TMEM37, TRIB1, DDX21, ALG6, BORA, PPP1R3C, VTCN1, OSGIN2, CD79B, EFCAB7, NUDT21, GBP2, TMEM236, ALDH3A1, PTGER2, TBC1D3G, ZNF30, BRMS1L, PLOD2, CCNA2, HSPD1, CTSH, ASIP, BASP1, PPM1B, RDX, GCHFR, FAM91A1, AMY1B, ZNF467, CYP4F3, ATP9A, UBE2V2, NRG2, PLEKHA6, PTGS2, TBC1D3B, ZNF280C, SYNGR1, IFITM1, TMEM64, CD247, ANKRD35, DCBLD2, NDRG4, GSTM2, MTBP, H2BC21, KLK7, FBP1, NUFIP2, GPX2, PI3, NAPB, NR4A2, IL15, BCO1, H2AJ, KATNA1, RXRA, ISL1, HSPB3, HARBI1, RAET1L, GPR15LG, SOCS4, MAN2A1, ASS1, SPRED1, H2AC11, EDAR, TNFSF9, DUSP6, ZNF212, RAB23, CTNNAL1, GPRC5A, H2BC5, TMEM200A, NCF2, ARMCX5, TFB2M, LRRC7, HS3ST2, BNIPL, TIGD2, OMD, TGIF1, ZNF524, SMC2, SMAD6, RBBP6, LEMD3, H1-2, PIM1, GOLIM4, PPP1R10, TJP1, SCAND1, TGFBR3, LYAR, CD70, RIPK4, RPAP3, SCHIP1, DLX1, C9orf72, CEPT1, MBNL1, TBC1D31, NR1D2, RFX4, RPL13A, LIMK2, VAMP5, ABHD5

Column: pone.0014272.s009.xls-BI1_4h-HGNC_gene_symbol
Genes (566): OGA, NUAK1, RPL37, SYNGR1, PAGR1, LRRK1, CCNG2, FAM107B, LDLR, AQP11, ADAMTS1, SLC25A34, C9orf72, SCOC, SPON2, NABP1, FAIM, TNPO1, TIA1, TBC1D3B, FRAT1, WNT7A, SPRR1B, RAET1L, LMO4, ZSWIM6, ZBED2, CKAP2, PIK3IP1, SREBF1, VSIR, CHIC2, POLD3, RAD21, TRIM31, SERPINC1, C11orf68, ZNF285, CDK5R1, ALDH3A1, DLGAP5, DUSP11, ANKHD1, DUOXA1, H2BC21, ANLN, MTMR11, RSRP1, PNPLA8, NOC3L, GJB4, CD247, RFXAP, AJUBA, HPGD, SLC25A22, TFB1M, WNT10A, KIF20A, PIGA, MAP7D2, FOXD1, CDC25C, UPK1A, SPOCK2, CYP2E1, DLX1, SLC38A9, CHORDC1, ERCC6L, MMP12, CCDC17, ALPG, ESRRA, SALL4, ARMCX5, RIPK4, SIN3A, CLCC1, TNFSF9, DST, SDCBP2, MUC16, FANCL, KRT19, SLC39A2, SIDT2, PTGS1, C1orf74, WFDC3, CTPS1, CRABP2, THEM6, DEPDC1, TIMP3, RAD51C, RAPGEFL1, KIF2A, ID2, CLK4, HBP1, RB1CC1, SCG2, TCEA3, MNT, SPRTN, TCTN3, TGFBR3, H4C16, STAMBPL1, EXO1, VPS18, FJX1, FAM43A, SAT1, SLC45A2, ZRANB1, KIF11, DDX3X, N4BP2L1, S100P, NXNL2, CDK9, LAMB2, PIM1, FBXO32, CALML5, LRRC75B, SIX5, U2AF1, MYO5B, NT5DC3, HJURP, AKR1C3, E2F7, EXOC1, FIGNL1, POLR3B, UBALD2, RAB23, FBXW7, SLC38A2, ZBED5, CSTF3, PPP1R35, POLQ, LMTK3, BLOC1S6, VPS9D1, GNA15, ALDH1A1, RAD54B, ZNF280C, GJC2, RAI1, GOLIM4, GSN, ARL4A, TMTC3, HSPB3, PTTG1, CLIC3, TMEM178A, MED20, MIER1, CYP1A1, STARD10, GUCA1B, AGGF1, SCG5, CCDC28A, CCDC9B, UCN, THBS1, KRT16, SLC41A1, PAPLN, KIF20B, CHMP6, RGS2, RHOB, IL15, ZFP42, GAS2L3, CENPF, MAF, ZNF365, NDRG4, KIF5B, BARD1, MICB, VRK3, NMU, RGCC, KLF6, RHOV, LRRC41, GABPA, CERT1, VAMP5, MEPCE, C5AR1, RBPMS, CD70, KRT13, MTUS2, ZNF559, VTCN1, MYADM, TCEAL1, ELAVL1, HMMR, DCUN1D1, RNF207, TJP1, MMP13, AASDHPPT, ANKRD37, IRF7, BRMS1L, SKP2, NECTIN2, TMEM134, GMFB, CENPQ, TTK, ZSWIM8, UBE2T, PALM, ULK1, VPREB3, CLEC2B, CCDC77, RFX7, ARL6, MBNL2, KLHL9, BUB1, TICAM2, RFESD, CXXC5, TGFA, GAS1, GPSM2, C1orf162, MED23, AKR1C4, KLF2, CDKN2D, TOP2A, ULBP1, MUC1, CLPX, BAZ2B, NIPAL3, TRIP11, MFGE8, ZNF518A, ASNS, SPRR1A, CHEK1, NAV2, KIF2C, TROAP, RHBDD2, DAPK1, UBA7, TLE4, SLIT2, CEPT1, FBXO8, PAN3, BTG1, IFIT2, CHKA, NOL8, GCA, MANEA, FST, NKIRAS1, KLK7, SARM1, CLK3, ASXL1, EPN3, RBL1, FBXL20, ELMOD2, NR4A2, SLC45A3, NDUFS6, OMD, C1RL, RAPSN, CENPE, HES2, SBNO2, FOXD4, CRISPLD2, CTNS, MAT2A, AP4B1, ATP5MK, FAM209A, SNAI2, SLCO3A1, SAMD9, TBC1D10C, KLHL24, SPATA2, S100A4, DKK1, TNFRSF14, PARVB, SP4, RASL11B, PLXNB1, SPDYA, FXYD3, NOXA1, CYP3A5, ARK2C, LEFTY1, OVGP1, CENPA, CCNB2, MBNL3, AGPS, EPB41L5, CTDSPL2, SEMA6D, TSC22D3, KRT1, SERPINB13, RBM4B, SERPINB1, C1orf116, KRT10, AQR, AP2A2, YRDC, OLFM4, CCNE1, TICAM1, FZD4, GCLC, ARHGAP30, TRIM47, ADH7, GCNA, EMC6, TRIM16, CMYA5, ATP6V1B1, AP5M1, APBB3, TP53AIP1, GABARAPL1, KNL1, NEDD9, RETREG1, ARHGEF4, TNS3, ABCG1, GATA3, RPP25L, AGRP, TXNRD1, FRAT2, DAPL1, LSMEM1, H4C14, EDAR, HOXC13, TBC1D3C, ZNF800, AURKA, VSNL1, ARHGAP19, DIDO1, OR7D2, YWHAE, SGO2, TNFAIP2, ZNF385A, RAD51AP2, ZNF217, SMC4, PHLDB2, RPTN, AP3M2, EPHA4, VWF, PPM1B, YPEL3, KRT4, MEIS2, LRCH4, SYTL1, PRODH, CETN3, BMF, EPHA2, BAZ1A, CDK18, CHMP1B, KRT15, FOXD4L1, GPR83, POLA2, RSPH3, FBXW10B, DMTF1, CCDC62, IWS1, PPP1R26, FBXO5, TRIM69, CKAP2L, CCNA2, MPPED2, SPC25, BCL11A, TNNT2, LEMD1, RB1, SIX4, ACTR6, NEK2, MFAP3, PLK4, PLEKHF1, KIFBP, CDA, CBX2, NUP35, MMP28, PHF23, GAB2, SMC2, CNTRL, RIPK1, NUSAP1, UTP15, CREBRF, CDCA8, KCNAB1, PPL, STIL, NUF2, BCLAF1, BNC1, FXR1, BNIP3L, AKR1C2, KIF14, RPS6KA5, TPTE2, VAV3, ATAD5, ZNF425, UCN2, ZNF629, AOPEP, SAP30, ASS1, LMNB1, RAB24, NIBAN2, LYNX1, PIF1, CXCL6, MRPL43, HMGB2, IL20RB, TPM1, TSSK4, DAAM1, TPMT, SAXO2, RBM33, PTHLH, CLDN8, ATOSA, CCNYL1, NMRK1, EXOSC3, KIAA0586, SCAND1, IGSF11, WEE1, AMH, MCM10, ANKRD49, PCED1B, JAG1, ZDHHC6, LTA, WDR44, SEC61G, CRY1, GJA1, TBC1D3G, TP53INP1, NDC80, HELLS, MOSPD2, ZMYND8, ERF, TMED6, CYP1B1, RNF103, H2AC11, KLHL12, XPO1, ALDH3B2, SPAST, KLK11, BAMBI, AKAP17A, CSNK1G3, CYP4F12, RTL10, TNFSF13B, SCGB1A1, RASL10A, TACC1, NECAP1, SLPI, GABRE, SUPT20H, RIF1, SMAD6, DRD4, GPRC5A, ZNF581, PFKFB4, MTURN, KRT86, PLOD2, SCNN1A, UBE2C, LIMK2, RNF213, PDXP, AKR1B10, KLF11, NUDT18, FAM53B, IRS2, CYP4F3, STARD13, ZFP36L2, MARF1, CCDC117, FASTKD3, RFWD3, MARCKS, CLEC4A, PPHLN1, ALKBH8, PUS7L, PPP1R8, RPS29, PKP1, TUBG1

Column: pone.0014272.s009.xls-BI1_12h-HGNC_gene_symbol
Genes (1129): RPS7, RNPS1, NCAPD2, HES2, HMMR, RPS6KA2, NPTN, ABCC3, TMEM31, HNRNPH3, CHTOP, SARM1, FERMT1, CCNB2, HOXA2, SORL1, SAMD9, BEX5, ETNK1, GRPEL1, UCN2, EEF2KMT, PLA2G10, DEPDC1B, TNFSF13B, CCPG1, CHKA, OTUD1, KLHDC2, TBC1D2, HSD17B3, FBXW10B, FBXW10, GALNT5, TTC32, USP36, C4orf33, RPL34, SLC38A5, ANKRD20A1, NSMCE4A, MED15, KIF4A, NXT1, RPS29, CNN2, BCLAF1, NXNL2, CDK5, NR4A2, ANKRD13C, ANKHD1-EIF4EBP3, NOCT, LRRC49, NDEL1, PIGM, ZBED2, DARS2, ZC2HC1C, SMYD3, FBP1, CHST12, NUAK1, ATXN2L, AAMDC, SRP9, ARL13B, MED14, P4HA2, MRTO4, CRIPT, ASCC1, AGL, RGCC, NIBAN1, PCDHB9, HSPA1L, BRIX1, TSEN15, RAB17, ENTR1, RETREG1, HSF2BP, PTTG1, PPHLN1, IMPA1, SRSF3, POGZ, POLR2A, VPS18, CLEC4A, DAPK2, TRAK1, NICN1, PSG3, NR6A1, NAGK, DNAJB6, PLAC8L1, ZDHHC1, PRORP, SLC15A4, FAM86B1, SNX31, MB21D2, PDCD4, NLGN2, STIP1, CERS3, RUBCN, STAT1, STAMBP, NDRG1, FBXO32, TPMT, TBC1D10C, UBL3, SNX14, ROPN1L, NME1-NME2, RABGEF1, ASPSCR1, MCRIP2, GSK3B, AEN, ITPKA, CCDC77, DAXX, CNPY4, FBXO8, AUH, CCND2, HNRNPA1, CNTRL, IFT56, SLC12A8, ZZZ3, H1-10, FAM209A, RRS1, NAP1L4, HES5, NOP16, FARSA, TEF, PAPLN, GADD45A, CHERP, SLC37A2, PPAT, SACK1B, F2R, OGA, SH3RF2, ATP9A, TAX1BP1, LYPLAL1, NABP1, FAIM, HIBCH, NSD3, POLR1B, ZNF296, TOP2A, MITF, SYT7, SLCO3A1, TMED6, OVGP1, CCDC91, AAR2, E2F7, ALG9, H3C4, C1orf162, CTU1, RNF4, CEMIP, CUX1, TRIM26, CENPW, SERPINB2, YWHAB, GNL3, SF3A2, WDR48, TBC1D3C, CEACAM6, SBK1, LFNG, WDR45, FAM43A, TIMM44, TP53AIP1, ZSCAN31, VSNL1, MYH11, RGS2, LOXL4, SIRT5, RAN, HIC2, ZMYND19, NUSAP1, SPDYA, CDCP1, ALKBH6, ITGB3BP, SAT1, GTPBP8, MTHFD2, SMOX, HOXD11, SERPINB13, IFTAP, RANBP1, SFXN4, STRBP, WNT7B, EPSTI1, PIGC, LYAR, TMEM67, CDC25A, RAB32, FRAT2, TMEM236, SIRT7, PRSS23, MMP7, UBL4A, HBP1, H2BC21, HAPSTR1, SUPT5H, CSTPP1, GALNT12, PFKL, RAB7B, KCTD2, DPH6, SETD1A, AMZ2, FOXN3, BCL2L1, NME1, CMYA5, ZNF384, SLC35G1, SUOX, MUSTN1, DUSP22, RBM4B, CRBN, MICA, CNGB1, OSBPL3, MAP4K2, AIRIM, ZCWPW1, DNHD1, FOXRED2, FMNL3, CNNM3, IFRD2, GABARAPL1, TMEM254, H2AC6, BCAR1, UBE2Q1, FEZ1, EGFR, NUDT18, DAAM1, TLE4, MKKS, PAMR1, GRB7, PGAM5, SLC47A2, BCL6, AGK, TCN1, ID2, FGFR3, ZNF317, SEMA6D, POP1, TMEM50B, AHNAK2, FHIP1B, RAB33A, PBX4, FIG4, AKR1B10, RAD51C, SOST, MAGED1, PPP1R3F, AKR1C4, SCO2, TIMM9, SGK1, GMCL1, CRY2, KIF20B, SFN, ZNF518A, UFSP1, TMEM144, UTP25, AIF1L, CDK9, GPBAR1, ARL5B, IFT74, GSDME, SSR2, PSPN, KCTD15, SPG7, OLR1, CCNE1, EGR1, CCDC86, H2BC12, NDRG4, HEG1, WDR74, DSG3, ASS1, KRT10, TCEAL8, ACCS, PPFIBP2, TMCO6, FANCI, PLEKHF1, CBL, NKX3-1, KIF20A, CAPNS2, PDZK1, SCG2, MCUB, ANKRD36B, NAV2, SIAH2, DDX56, UCK1, ZNF598, ARK2C, MIS18BP1, CAPN5, KLHL24, ETFRF1, MAF, SETBP1, MPZL3, APCDD1L, FBXW7, EFEMP1, KLF9, UGCG, GET1, IRF6, SPRR1A, ARMCX1, PUS1, HLA-DMA, TERF2, PRMT2, ZNF593, CCDC28A, SIRT4, DHX40, NUF2, CIART, GPER1, TMEM171, WDR45B, VWCE, CD320, PTGES2, PER3, MTHFD2L, CCDC62, TMEM8B, N4BP2L2, ATP8A1, EXOSC5, H4C14, EFCAB11, BCL2L2, PPRC1, RPL9, IDS, CRYGS, RAD51AP1, CKLF, EXOG, BRWD1, NUFIP2, CEP15, GJB2, WDR20, MED20, S1PR5, ANKRD13A, LMO1, TBC1D9, NHS, GLRX, WDR33, ZC3H4, ATP5MK, DCAF6, PFKFB4, WASF3, ADAM19, SNX5, KRTDAP, ABCF2, DDA1, H2AC18, ETV5, MITD1, ZBED5, COA7, EPHB6, VIPR1, SGK3, ADAM8, KLHL9, STAT4, SNX29, TROAP, ARIH1, CENPF, DYNLT3, CBX7, KRT7, FZD2, MBP, TMEM222, SPA17, CFAP300, CARHSP1, HMGB2, MDGA1, SLC7A6OS, RASL10A, SMPDL3A, KPNA5, C1QTNF6, THYN1, MBNL3, CBX2, AGTRAP, CAD, POLR3GL, FBXL6, CYP4F3, COQ8A, CD70, MVK, CHMP4A, SLC9A5, MRPL43, ABR, FANCL, NIPAL3, ENAH, S100A16, RAD51AP2, GNG10, MT2A, ARHGAP30, RBM33, CHST14, EEIG1, FAM91A1, METRNL, IDI1, TMEM167B, TBC1D3B, APOBEC3F, FGD2, SMC4, BMAL1, EEA1, RB1CC1, ULK1, FBLIM1, SNX30, LMAN2L, CTSL, HPS1, ALKBH2, TPM1, ZNF594, AGRP, SOX9, RALGPS2, CCDC17, LMO4, PAPPA, BNIP3L, NHLRC2, CYB561, ABAT, RSPH3, PKP2, TNFAIP2, YIPF4, MTMR11, DLGAP5, SCML1, EIF2B2, UFD1, MT1G, OSCP1, MTUS2, ESS2, EIF3B, MAMDC2, NMNAT1, HMGN2, PLPP1, TEAD2, CXorf38, RBL2, NFATC2IP, MTMR10, EZR, KRT6B, BCL9L, RTN4IP1, VPREB3, ARPC5L, HYCC2, CDK19, WDR27, MAPK1, PTHLH, ACOT11, FAM120B, RAB40B, LTA, UFM1, HACL1, KCNN4, SUPT20H, CBLL1, TOM1L2, GUCA1B, SUGP2, SRA1, SCGB1A1, SRSF10, NR2C1, APRT, GARRE1, SPEN, ABHD3, ELL3, KRT80, CCSER2, TERF1, MXRA5, NOL8, RASSF1, HPF1, PDCD6IP, AKR1C3, PMPCB, PXMP4, KIF11, PDHB, EID2, SLC22A23, PPP1R18, PPOX, CLK3, TARS2, BAD, DERPC, BOP1, AHCTF1, SNORC, PI3, C17orf67, PPL, MTHFD1L, GK5, SIX5, FAN1, CHTF8, HOOK2, AKR1C2, LBH, PHF11, SLC4A11, CTRC, TIMP3, NECTIN2, ZFR, SLC35B2, RNF6, ABCG1, TEX9, RIPK3, EIF2S1, PTPN23, GPSM1, CSNK2A2, BGN, EIF4EBP3, ANKLE2, SLC5A3, PAIP2, EXOSC4, FJX1, EPS8, MUC20, DLX1, PRMT2IP, MRPL49, ZMYND8, TRERF1, GCNA, MFGE8, RNASEL, TNFRSF11B, FLNB, STK36, GTPBP4, NEK2, SLC71A1, DHX37, FAM241B, DNAJB12, KLK10, C9orf152, TUBB3, ZNF174, TSSK4, OAF, RAPSN, ARMCX2, CAV1, BCAP29, CANX, TEX29, PHB1, HNRNPA2B1, ABCC2, MORC2, NUDT3, CCDC9B, ANG, UCN, OLFM1, SLX9, RRBP1, POLR1F, PDSS1, RPL37, RBBP7, SRM, CDC16, AGAP3, PROC, MTFP1, GPD1L, RTTN, ACP3, LYPD5, STAC, TNFSF10, NAGLU, RRP8, BEX3, MMP13, RAP1A, RFX7, DCAF7, PUS10, PHYHD1, RCN2, ATL1, WDR46, C1QTNF12, CBR4, GALM, APBB3, ORC1, TCERG1, LRP11, RAB31, RELA, RELB, TAGLN, ENO2, DPM2, PER2, UPK1A, INTS3, SP110, DDX46, DDX21, UBE2L3, FASTKD4, GNB5, RHOG, PPM1B, ADPRS, ANKHD1, MTURN, NUP153, SLC23A3, SLC49A4, SLC38A9, MIB2, UTP4, NOB1, TOMM40, VPS37B, GFUS, MIEF1, RUFY2, SRI, FOXO4, PLAAT4, STARD13, CCNG2, FKRP, EPHA4, CFAP161, NIF3L1, NAA16, PRKAG2, CYP20A1, MMP28, TPST1, TBX19, PPAN, ADM, RNASE4, RFX5, SLC43A2, RUNX1, BBS2, HIGD1A, DKK1, SALL4, ZNF585A, SLCO2A1, SAP30, RAB3GAP1, SCNN1A, GEMIN5, CAPN12, CDC14B, HAGH, SHROOM2, DAPK3, OIP5, CLDN8, MIMS2, ATOSA, PPP2R2D, NAPB, MGRN1, FBXL20, DYNLT2B, TICAM2, BCL11A, SAXO2, MYH10, PDK3, HNRNPD, USP48, ADAMTS1, XPO6, ABCC5, PIK3IP1, RTL10, SPRTN, TMBIM4, TBC1D20, LSM8, SHPK, ABI2, SLC29A3, TNFRSF10A, ZBTB17, PPP1R35, CETN3, HSPA5, KRT6C, PFKFB2, BRCA1, OCLN, SNRPN, DIDO1, NFIB, IL20RB, GAS1, BBS9, WFIKKN1, SMUG1, DDX52, NOP56, MARVELD2, ANKRD11, NRG1, ZNF750, CACNG1, FAM117B, RBM26, INF2, DNAAF19, ATG101, BTF3, L3MBTL1, CALML4, TBC1D3G, SPOCK1, CDC42SE2, SACK1A, KRT16, SLC38A6, AFAP1L2, SAP18, ASNSD1, MCRS1, H4C3, CPEB3, GLB1, NOLC1, EMC6, IPO13, USP9X, KRT5, RBM12B, PLPBP, SKAP2, ATF2, RBM4, SMAD6, SLC6A9, SLC11A2, KRT86, DUSP6, NXN, S100A4, MCAT, HSPB3, TMEM11, VPS13B, NEDD4L, VAMP5, ACAD8, INSIG1, BSDC1, CASP6, MRPS12, GAK, NCBP3, SETD1B, RHBDD2, TICAM1, SIRPA, UBAP2L, PNRC2, LXN, PNPLA8, C1S, TIA1, SLC39A1, TCHH, YPEL5, CHKB, DLC1, MAPK8IP3, COQ5, EAF2, TSPAN31, IVNS1ABP, DDX23, RPS6KA5, LSMEM1, NTPCR, BCL3, CDKN3, IGSF11, SLC29A1, SAMSN1, PAQR3, GNRH1, CBR3, AMT, NRG4, ANLN, PSMG1, PRSS3, ALDH3A2, ANXA8, BMF, UBALD2, APOE, ABTB1, NSDHL, ARMCX5, CENPE, SRSF7, ATP6V1C1, PHOSPHO2, EXOC1, YTHDC1, KRIT1, DRD4, BEX2, SMARCD2, ARL14, TRMT61A, POLA2, MPRIP, PCNA, TM2D1, LEFTY1, ZBTB11, PAICS, ZNF143, PRMT6, EPB41L5, LARP1B, PYCR1, SERF1B, ST7, DGLUCY, BAZ2B, MSI2, CD247, IFI27L2, NR2C2AP, CYP2C8, ING4, OCEL1, TTC31, GAREM1, SFTPD, PLOD2, RNASEH2B, BTD, NRM, NLRX1, SASH1, RBM12, FOSB, WDR43, SPC25, OSBPL1A, APOBEC3B, DIS3, CTPS2, SELENOT, CCDC146, CDKN2D, SAMD8, LSS, CDK5R1, POLR2L, BCAT1, DDX31, HSF1, PSEN2, NDUFAF4, CYP2E1, L3HYPDH, CNTNAP2, TMEM51, TMEM14B, RLF, KLHL28, SH2D3A, CEBPB, GPRC5C, EPHA2, IRF7, PRSS53, SERPINI1, MAP3K9, NPHP1, MORN2, EXD2, TAOK1, SLC35E3, GAB2, C18orf54, RPS27L, TSEN54, FAHD1, IPO4, MRPL12, NCR3LG1, NPL, ZNF385A, GABRE, BAIAP2, GULP1, ATP5F1D, OGFR, GNA15, NDN, BORCS7, STON1, CCDC136, TRIM69, EEPD1, DICER1, SLC25A26, CCDC137, BTG1, FN3KRP, AHR, IRS1, TRIM16, CYP1A1, HSPBAP1, ARID3B, PIGN, PRICKLE3, FEM1B, PBX3, SCARA3, P2RY11, EMILIN3, PHF19, IRAK1BP1, POLR2J, CHMP1B, C1orf74, ZNF425, CFDP1, FAM174C, QNG1, CBX5, HNRNPU, KRABD2, TMEM86B, CMTM3, BYSL, DGKA, ZNG1E, H1-0, MAP1LC3A, LIMK2, FOSL1, SERPINC1, FOXN2, SETD2, MACROH2A2, TBC1D19, NME2, MRTFA, STAT6, ARL6, TNFSF9, TMEM237, PIGW, EHD1, FBXL16, ANKRA2, SEC62, TGFA, PRP4K, RHBDL1, RHOV, GFPT1, PPP1R8, SNX24, PON2, GRHL3, FABP5, SPOCK2, ECPAS, ZBTB44, TRIM61, IFT88, IGFBP3, STX1A, ZBTB8A, KCNE5, SDSL, DENND1A, ACKR3, WIPI1, SPTLC3, MAGEE1, GJC2, CCNT2, CENPA, CCNDBP1, SRPK2, YOD1, KHDC1, NMD3, ANK3, VAV3, NEBL, SLC20A2, CORT, PDPR, TGM1, SPSB3, XBP1, JMJD6, DENND2B, KDM1A, FRAT1, SPRED2, SH2D3C, PPT2, BFSP1, EFNA4, CHCHD4, TMEM17
